Paper: PMC12380775 (part 1 of 2)
Source: Rummagene, which extracts columns of genes from supplementary tables. Genes are given as human symbols even where the study used another organism, and not in the table's order.

Column: Table6.xlsx-Line_A-id
Genes (1756): AACS, AARS1, ABAT, ABCA1, ABCA10, ABCA4, ABCA5, ABCA6, ABHD12, ABLIM3, ACACB, ACAP2, ACAT2, ACKR2, ACKR4, ACLY, ACOX3, ACSL3, ACTA1, ACTA2, ACTB, ACTBL2, ACTC1, ACTG1, ACTG2, ACTN4, ACVR2A, ADAM10, ADAM17, ADAMTS12, ADAMTS2, ADAMTS7, ADCK2, ADCY7, ADH1B, ADORA2B, AFAP1L1, AFMID, AFP, AFTPH, AGAP3, AGO1, AGPAT3, AHCTF1, AHI1, AHNAK, AIDA, AJUBA, AK1, AK4, AK5, AKAP1, AKAP8L, AKR1B10, ALDH1B1, ALDOC, ALKBH3, ALPK2, AMOTL2, AMPD3, ANAPC15, ANGPT1, ANKH, ANKRD1, ANKRD13D, ANKRD16, ANKRD18B, ANKRD28, ANO10, ANP32E, ANXA2, ANXA6, AOPEP, AP1AR, AP2A2, AP4B1, AP5S1, APBA3, APEX2, AR, ARFGEF3, ARG2, ARHGAP10, ARHGAP26, ARHGAP28, ARHGDIB, ARHGEF17, ARHGEF37, ARID3A, ARID4A, ARID5A, ARIH1, ARL15, ARL4A, ARL4C, ARLN, ARMCX1, ARNT2, ARPC1A, ARPC1B, ARPP21, ARRDC2, ARRDC3, ARRDC4, ARSB, ART4, ASB1, ASL, ASPN, ATF3, ATG10, ATG101, ATL1, ATL2, ATP1B1, ATP2B4, ATP6V0A2, ATP8B4, ATPSCKMT, ATXN2L, AVL9, AVPI1, AXL, B3GALT6, B3GNT5, B4GALT1, B4GALT2, B9D1, BAG3, BAMBI, BATF3, BBC3, BCAR3, BCAS4, BCL2L11, BCL6, BCOR, BDKRB2, BDNF, BEND6, BEND7, BEX2, BHLHE40, BICC1, BICD1, BIN1, BIRC3, BLOC1S1, BLTP2, BLTP3B, BMAL1, BMAL2, BMP2, BMP4, BMP6, BMPR2, BNC1, BNIP1, BNIP3L, BOD1, BOD1L1, BORCS7, BORCS8, BRD3OS, BRD4, BRF2, BRPF1, BTG1, BTN3A1, C11orf96, C17orf67, C1orf198, C1orf21, C2CD2L, C2orf68, C5orf34, C5orf46, C5orf63, C6orf120, C6orf89, C8orf48, C9orf40, C9orf72, CA3, CABLES1, CACNA2D1, CACNB4, CADPS2, CALCOCO1, CALCRL, CALD1, CALHM5, CALM2, CAMKK1, CAMTA2, CAP1, CAPG, CAPN1, CAPN5, CARD6, CASP5, CASTOR2, CATSPERT, CAV1, CAV2, CAVIN1, CAVIN2, CAVIN3, CBR3, CBX4, CBX6, CCDC112, CCDC136, CCDC146, CCDC149, CCDC171, CCDC174, CCDC184, CCDC190, CCDC28A, CCDC3, CCDC59, CCDC8, CCDC80, CCDC81, CCDC89, CCDC9B, CCL11, CCL2, CCN1, CCN2, CCN5, CCNG2, CCNL1, CCNT1, CD14, CD244, CD274, CD36, CD59, CD99L2, CDC14B, CDC34, CDC42EP3, CDCP1, CDH11, CDH2, CDK17, CDK2AP2, CDKN1A, CDKN2AIP, CDKN2B, CDKN3, CDR2L, CEBPB, CEBPG, CECR2, CEMIP, CEMIP2, CENPI, CEP120, CEP170B, CEP192, CEP41, CEP57, CEP95, CFAP251, CFH, CFL1, CGAS, CGNL1, CHAC2, CHCHD3, CHD1, CHD2, CHD3, CHIC2, CHML, CHMP6, CHORDC1, CHPF2, CHRNB1, CHST15, CHST7, CIPC, CKS2, CLCN3, CLDN1, CLDN11, CLEC4A, CLIC3, CLIP2, CLK1, CLK4, CLU, CMYA5, CNKSR3, CNN1, CNN2, CNNM3, CNNM4, CNPY4, CNTLN, COASY, COBLL1, COG1, COG2, COG6, COL10A1, COL11A1, COL1A1, COL1A2, COL21A1, COL3A1, COL4A1, COL4A2, COL5A1, COL5A2, COL6A3, COL8A1, COL8A2, COLEC12, COQ4, CORO2B, COX20, COXFA4L2, CPA4, CPAP, CPEB3, CPEB4, CPNE8, CPSF4, CRABP2, CRADD, CRAT, CREB3L1, CREB5, CREBRF, CRIM1, CRIP1, CRIP2, CRTC2, CRY2, CRYAB, CRYM, CSF2RB, CSGALNACT2, CSNK2A2, CSRNP1, CSRP1, CSRP2, CSTF2T, CTF1, CTH, CTHRC1, CTIF, CTNNB1, CTPS1, CTSK, CUBN, CWC22, CX3CR1, CXADR, CXCL2, CXCL8, CXXC1, CXXC5, CYB561, CYB5R3, CYLD, CYP19A1, CYP1B1, CYP26A1, CYRIA, DAB2IP, DACT1, DAG1, DAPK1, DBNL, DBR1, DCAF1, DCAF10, DDAH1, DDHD1, DDIT3, DDX55, DDX60, DEDD2, DENND4C, DENND5B, DEPP1, DEPTOR, DGCR8, DGKE, DGKQ, DHRS3, DHRS9, DHX58, DIAPH3, DIO2, DIPK1A, DIRAS3, DKK1, DLG3, DMGDH, DNAJB1, DNAJB2, DNAJB9, DNAJC1, DNAJC14, DNAJC22, DNAJC25, DNAJC27, DNAJC30, DNHD1, DOCK9, DOK4, DPF3, DPH7, DPP3, DPT, DRC10, DST, DTD2, DTNBP1, DUS4L, DUSP1, DUSP10, DUSP16, DUSP28, DUSP5, DUSP6, DYM, DYNLL1, DYNLT3, DYRK3, E2F7, EAF2, ECSIT, EDN1, EEPD1, EFL1, EFNB1, EFNB2, EGFLAM, EGFR, EGLN3, EGR2, EHD1, EHD2, EID1, EIF1B, EIF2AK3, EIF2B2, EIF4EBP2, ELAPOR2, ELF1, ELF4, ELL2, ELN, EMILIN1, EML2, EML3, EML4, ENG, ENO1, ENO3, ENTPD1, EPB41L4B, EPM2AIP1, EPS8L2, EPYC, ERFE, ERG, ERICH2, ERN1, ERO1B, ETS1, ETS2, ETV5, EVA1C, EVC2, EVI2A, EWSR1, EXOG, F11R, F3, FAABTP, FAAP24, FABP4, FAF1, FAM110B, FAM111A, FAM117A, FAM120C, FAM124A, FAM135A, FAM174C, FAM193A, FAM20C, FAM220A, FAM221A, FAM24B, FAN1, FANCD2, FANCE, FAT4, FAXDC2, FBLIM1, FBLN5, FBXL13, FBXL2, FBXL6, FBXO10, FBXO34, FBXO45, FBXO5, FBXW4, FEM1C, FERMT1, FGF1, FGF14, FGF2, FGF5, FGF7, FGL2, FHOD1, FIGN, FIS1, FKBP14, FKBP4, FLNA, FLNB, FLYWCH1, FMN2, FMO2, FNBP4, FOS, FOSL1, FOXC1, FOXF1, FOXJ2, FOXP1, FOXS1, FRMD4B, FRMD5, FSCN2, FSD1L, FST, FUCA1, FURIN, FUS, FXR2, FZD2, FZD4, FZD8, G6PD, GAB2, GADD45A, GADD45G, GAL3ST3, GALM, GALNT10, GALNT15, GALNT2, GAP43, GAPDH, GAREM1, GAS2L3, GAS6, GATAD1, GBP1, GCC1, GDF15, GDF6, GDNF, GDPD1, GET1, GGCX, GGT5, GJC1, GKAP1, GLIPR1, GLIPR2, GLRX, GMFB, GMPPB, GMPR, GNAT2, GNG11, GNG2, GNL3L, GOLGA4, GORAB, GPATCH4, GPC4, GPCPD1, GPER1, GPHN, GPI, GPR137C, GPRC5A, GPRC5B, GPRC5C, GPRIN3, GPT2, GPX7, GRAMD1A, GRAMD2B, GRAMD4, GRM7, GRN, GRPEL2, GSDMB, GSTO1, GTF2IRD1, GTF3C6, GTPBP2, GUCY1A2, GULP1, GUSB, GYG1, GZF1, H1-3, H3-3A, HACD1, HACD2, HAPLN1, HBB, HBEGF, HBP1, HDAC11, HDAC9, HECW2, HELLS, HEPH, HERC3, HERC5, HERPUD1, HES1, HES6, HFE, HGD, HHAT, HHEX, HHIP, HIGD1A, HILPDA, HIVEP2, HK2, HLX, HMGA1, HMGB2, HMGN1, HNRNPA2B1, HNRNPM, HNRNPR, HPS3, HPS5, HRH1, HRK, HS1BP3, HSD17B7, HSF1, HSP90AA1, HSPA1B, HSPA4L, HSPA5, HSPA6, HSPA9, HSPB8, HSPBAP1, HSPH1, HTT, HYAL2, ICAM1, ICAM4, ID4, IER5, IER5L, IFFO1, IFI16, IFIH1, IFIT2, IFIT3, IFITM2, IFITM3, IFRD1, IGF1, IGFBP2, IGFBP3, IGFBP5, IGSF3, IL15, IL15RA, IL16, IL1A, IL26, IL33, IL33R, IL6R, IL7, IMP4, IMPDH1, INAFM2, ING1, ING2, INHBA, INHBE, INKA2, INMT, INPP1, INPP4B, INSIG1, INTS15, IRAG1, IRAG2, IRAK2, IRF1, IRF2, IRF2BP2, IRGQ, IRS1, IRS2, ISG20, ISLR, ITFG2, ITGA11, ITGA3, ITGA4, ITGA5, ITGA8, ITGAV, ITGB8, ITGBL1, ITLN2, ITPRIP, ITSN2, JAK2, JAM2, JARID2, JKAMP, JMY, JOSD1, JUN, JUND, JUP, KALRN, KANK2, KANTR, KAT8, KBTBD8, KCMF1, KCNG1, KCNMB3, KCNS3, KCTD10, KCTD12, KCTD2, KDM7A, KDM8, KDR, KDSR, KHDRBS3, KIAA0040, KIAA1191, KICS2, KIF13B, KITLG, KLC2, KLC4, KLF10, KLF11, KLF4, KLF6, KLHDC7B, KLHL35, KLHL8, KMT2A, KRABD1, KRAS, KRT18, KRT7, KRT80, LACC1, LAGE3, LAMA3, LAMC1, LAMP3, LAMTOR1, LANCL2, LASP1, LAYN, LBH, LCAT, LCMT2, LCOR, LDHA, LDLRAD4, LEP, LFNG, LHFPL2, LHFPL6, LIAS, LIF, LIMA1, LIMK2, LIN7B, LMCD1, LMNA, LMO4, LMO7, LMOD1, LOC730098, LONRF1, LONRF2, LOXL1, LOXL4, LPAR6, LPL, LRATD2, LRIG3, LRP1, LRRC17, LRRC32, LRRC37B, LRRC40, LRRC47, LRRC49, LRRC8C, LRRCC1, LRRFIP2, LRRK1, LRRK2, LRTOMT, LSM10, LTBP3, LUM, LURAP1L, LXN, LY9, LYG1, LYRM2, LZTS2, LZTS3, MAD2L1, MAD2L2, MAF, MAGI1, MAGI2, MAK, MAN2A1, MANBA, MANF, MAOA, MAP1LC3B2, MAP2, MAP2K3, MAP2K5, MAP2K6, MAP3K5, MAPK12, MARCKS, MARCKSL1, MARVELD1, MASP1, MAU2, MBLAC2, MCM7, MCTP1, MCUB, MDFIC, ME2, MECOM, MECR, MED20, MED26, MED30, MEF2D, MEGF6, MEGF8, MEIS1, MEN1, MESD, MEST, METTL25B, MFAP2, MFAP4, MFAP5, MFF, MFHAS1, MFSD11, MFSD2A, MGAT3, MGAT4B, MGP, MIA2, MIA3, MICA, MIDEAS, MIDN, MITF, MKNK2, MME, MMUT, MN1, MORC3, MOSPD1, MOSPD3, MPDU1, MPHOSPH6, MPP1, MPRIP, MRC2, MRFAP1L1, MRPL10, MRPL28, MRPS2, MSANTD3, MSC, MSRB1, MSRB3, MSX1, MT-ATP8, MT-CO1, MT-CO2, MT-CO3, MT-CYB, MT-ND3, MT-ND6, MT1A, MT1E, MT1F, MT1G, MT1H, MT1HL1, MT1X, MT2A, MT4, MTERF1, MTERF3, MTMR10, MTMR4, MTO1, MTSS1, MTURN, MUC1, MUTYH, MXD1, MXD4, MYADM, MYC, MYH10, MYH9, MYL6, MYL9, MYLK, MYOZ2, NAA16, NABP1, NAGA, NALCN, NAMPT, NAT1, NAV2, NBPF11, NCAPD2, NCEH1, NCKAP5, NDN, NDST1, NEK3, NF2, NFATC3, NFATC4, NFIL3, NFKB1, NFKB2, NFKBIA, NFKBIB, NFKBIE, NFKBIZ, NGF, NHS, NICN1, NID2, NINJ1, NINJ2, NIPSNAP3A, NKRF, NLE1, NMB, NME1, NME4, NME5, NMNAT2, NOC4L, NOTCH3, NOX4, NPAS2, NPC1, NPR3, NPRL2, NPTN, NR1D1, NR1D2, NR2C2AP, NR3C2, NR4A1, NRAS, NREP, NRG1, NRK, NRXN3, NSMAF, NTM, NUB1, NUDCD1, NXT1, NYNRIN, OAZ2, OCIAD2, OGFOD3, OGN, OLFML1, OLFML2A, OMD, ORAI2, ORC6, ORMDL2, OSBP, OSBPL3, OSBPL6, OSER1, OSGIN1, OSGIN2, OSR1, OSR2, OTUD1, OXCT1, OXNAD1, OXTR, P2RX7, P3H2, P3H4, P4HA1, PACC1, PADI2, PALMD, PAQR8, PARD3, PARD6B, PARP12, PARP16, PARP6, PATL1, PAXBP1, PBLD, PBX1, PBX3, PC, PCDH1, PCDH10, PCDHGA3, PCED1B, PCMTD2, PCOLCE2, PCSK6, PCYOX1L, PDE1A, PDE3A, PDE4B, PDE4D, PDE7A, PDGFA, PDGFRA, PDK4, PDLIM5, PDLIM7, PDZRN3, PEG10, PELI2, PELP1, PER1, PER2, PFKFB4, PGAM1, PGAM2, PGK1, PGS1, PHACTR2, PHC3, PHF19, PHF3, PHIP, PHKA1, PHLDA1, PHLDB1, PHLDB2, PHLPP1, PHPT1, PHYH, PI16, PIANP, PIGA, PIGM, PIH1D2, PIK3CD, PIK3R2, PIM1, PIM3, PINX1, PIP4P1, PITPNC1, PITX2, PIWIL4, PKIB, PKM, PKN1, PKNOX2, PKP2, PLA2G4A, PLA2G4C, PLA2G5, PLAAT4, PLAC9, PLAT, PLAU, PLCD1, PLCL1, PLD6, PLEC, PLEKHA5, PLEKHF1, PLEKHG1, PLEKHG2, PLEKHM2, PLIN1, PLIN2, PLK2, PLK3, PLN, PLOD2, PLPP1, PLPP3, PLS3, PLSCR4, PLXNA1, PM20D2, PMAIP1, PNO1, PNRC1, POC1B, PODN, PODNL1, POFUT4, POLR1E, POLR1H, POLR2L, POLR3D, POLRMT, PON2, POP1, POP5, POPDC2, POR, PPARG, PPAT, PPFIA4, PPIA, PPIL1, PPIL6, PPM1D, PPM1K, PPP1CA, PPP1R12C, PPP1R14A, PPP1R14B, PPP1R14C, PPP1R15A, PRC1, PRDM16, PRDM4, PRELID3A, PRELP, PRKAB1, PROCR, PROS1, PRPS1, PRR16, PRRG1, PRSS23, PRSS35, PRTG, PRUNE2, PSAT1, PSG5, PSIP1, PSME4, PSPH, PTCD3, PTGFR, PTGIS, PTGR2, PTGS1, PTGS2, PTHLH, PTMS, PTPDC1, PTPN4, PTPRH, PTPRR, PTRH2, PTX3, PUS1, PVR, PWWP2A, QPCTL, RAB11FIP1, RAB27B, RAB32, RAB33A, RAB38, RAB39B, RAB3IP, RABGGTB, RABIF, RAD23A, RAD54B, RALA, RALGAPA1, RAMP1, RANGAP1, RAP2A, RAPGEF2, RAPGEF5, RARRES2, RASL11B, RASSF2, RBBP6, RBFOX2, RBM12B, RBM14, RBM24, RBMS2, RCAN1, RCBTB2, RCOR3, RDH10, RECK, REEP3, RELA, RELB, REPS1, RETREG1, REV3L, RFC3, RFNG, RFT1, RFX5, RGS16, RGS20, RGS5, RGS7BP, RHOJ, RHOU, RHPN2, RICTOR, RILPL1, RIPK2, RMC1, RMDN1, RMDN2, RMND1, RNASE1, RND3, RNF113A, RNF114, RNF135, RNF144B, RNF149, RNF150, RNF152, RNF168, RNF187, RNF19B, RNF44, ROCK2, ROR1, RPF2, RPIA, RPN2, RPP25, RPRML, RPS6KA5, RSRC2, RTKN2, RTTN, RUNX1T1, RUSF1, RUVBL1, RYBP, S100A10, S100A11, S100A13, S100A16, S100A2, S100A3, SAA1, SAFB2, SAMD15, SAMD9, SAMD9L, SAT1, SAV1, SCD5, SCGB3A2, SCRG1, SCUBE3, SDF2L1, SDHC, SEC14L2, SEC24B, SELENOP, SELENOW, SEMA3C, SEMA5A, SEPHS1, SERPINB8, SERPINB9, SERPINE2, SERTAD4, SESN2, SESN3, SETBP1, SETDB2, SETMAR, SFRP1, SGF29, SGK1, SH3BGRL, SH3BGRL3, SH3PXD2A, SH3RF1, SH3TC1, SHC1, SHISA3, SHISAL1, SHROOM1, SHROOM3, SIAH2, SIDT2, SIX5, SKA2, SKP2, SLBP, SLC12A8, SLC15A3, SLC16A2, SLC17A4, SLC19A2, SLC22A15, SLC25A20, SLC25A23, SLC25A25, SLC25A28, SLC25A29, SLC25A33, SLC25A38, SLC29A1, SLC2A5, SLC2A8, SLC30A1, SLC35B4, SLC35D2, SLC35G2, SLC36A1, SLC36A4, SLC38A10, SLC3A2, SLC40A1, SLC43A1, SLC43A3, SLC4A2, SLC6A9, SLC7A11, SLC7A4, SLC7A8, SLC9A1, SLCO6A1, SLFN12, SLFN5, SLIT3, SLN, SLPI, SLX4IP, SMAD6, SMCHD1, SMG1, SMG9, SMIM29, SMIM30, SMOX, SMPDL3A, SNAPC1, SNAPC2, SNCAIP, SNN, SNRNP35, SNTB1, SNX21, SNX9, SOD2, SORBS2, SORT1, SOS2, SOX6, SPA17, SPAG4, SPARCL1, SPATA13, SPATA2, SPATA4, SPCS3, SPHK1, SPIN4, SPINK1, SPON2, SPRED2, SPRY2, SPRYD4, SPSB3, SPTAN1, SPTLC3, SQSTM1, SRF, SRGAP2C, SRGAP3, SRPRA, SRPX2, SRSF2, SRSF6, SRXN1, ST3GAL2, ST3GAL3, ST3GAL5, STAMBPL1, STARD10, STARD5, STARD9, STK17B, STK38, STK38L, STMP1, STOML1, STOX2, STX1A, STX3, STX5, STX7, SUB1, SULF1, SULF2, SUMF1, SUMF2, SUPV3L1, SUSD5, SYNDIG1L, SYNJ2BP, SYNPO, SYNPO2, SYT12, SYT14, SYTL2, SYTL3, SYTL5, TAF1A, TAF1D, TAF4B, TAGLN, TARS3, TBC1D15, TBC1D22B, TBC1D31, TBL1X, TBL2, TBX15, TBX19, TBX2, TBX3, TCAF1, TCEA3, TCEAL1, TCEAL7, TCF21, TCF4, TCP10L, TCTA, TDP1, TDP2, TEK, TENT5C, TEP1, TERF2, TESK2, TEX2, TEX30, TEX9, TGDS, TGFB3, TGFBR3, TGIF1, TGM2, TGOLN2, THAP11, THAP3, THBS1, THEM4, THEM6, THEMIS2, THSD1, THTPA, THY1, TIFA, TIGD6, TIMM29, TIMM44, TIMM8B, TIMP1, TIMP3, TINAGL1, TLE1, TLE3, TLE4, TLK1, TLN1, TM4SF20, TMC3, TMCC3, TMEM141, TMEM14A, TMEM17, TMEM177, TMEM200A, TMEM225B, TMEM233, TMEM268, TMEM38B, TMEM39A, TMEM51, TMEM62, TMEM64, TMEM71, TMEM98, TMEM9B, TMPO, TMSB4X, TMSB4Y, TMT1A, TMT1B, TMTC1, TNFAIP3, TNFAIP6, TNFRSF10D, TNFRSF11B, TNFSF13B, TNIK, TNNT2, TNS1, TNS3, TOGARAM1, TOX2, TP53BP2, TPI1, TPM1, TPM2, TPM4, TPRN, TPX2, TRAF3IP2, TRAM2, TRANK1, TRAP1, TRAPPC1, TRAPPC2B, TRIB1, TRIB2, TRIB3, TRIM11, TRIM35, TRIM4, TRIM59, TRIM8, TRIOBP, TRMT1, TRMT11, TRO, TRPM3, TRPS1, TSC22D3, TSGA10, TSLIG1, TSLP, TSPAN2, TSPAN31, TSPAN8, TSPYL1, TSPYL4, TTBK2, TTC39C, TTLL7, TTPAL, TUBA1A, TUBA1B, TUBB2A, TULP3, TXLNB, TXLNG, TXNDC17, TXNIP, TXNL4B, TYSND1, UACA, UAP1, UBALD2, UBC, UBE2D4, UBE2E2, UBE2H, UBE2T, UBE3D, UBQLN1, UCK1, UGCG, UGP2, UHRF2, UIMC1, UNC5B, UPRT, UQCC6, UROS, USF1, USP36, USP53, UTP18, UTP25, UVRAG, VAMP1, VAMP4, VCAM1, VCAN, VCL, VMA21, VPS37D, WAC, WDCP, WDR5B, WDR74, WDR77, WFDC3, WFS1, WHAMM, WIPF3, WIPI1, XBP1, XDH, XYLT1, YARS1, YJEFN3, YJU2B, YPEL2, YPEL4, YWHAZ, YY1AP1, ZBTB2, ZBTB20, ZBTB21, ZBTB38, ZBTB41, ZBTB8A, ZC3H12C, ZC3H6, ZCCHC14, ZCCHC2, ZCCHC24, ZCCHC7, ZCCHC8, ZDHHC18, ZFAND1, ZFAND2A, ZFP3, ZFP36, ZFP36L1, ZFPL1, ZHX1, ZHX2, ZMAT4, ZMYM5, ZMYND19, ZNF10, ZNF112, ZNF140, ZNF141, ZNF16, ZNF202, ZNF235, ZNF25, ZNF256, ZNF274, ZNF275, ZNF331, ZNF354A, ZNF362, ZNF365, ZNF384, ZNF398, ZNF433, ZNF44, ZNF462, ZNF471, ZNF483, ZNF486, ZNF496, ZNF512, ZNF550, ZNF566, ZNF57, ZNF571, ZNF579, ZNF580, ZNF581, ZNF593, ZNF598, ZNF610, ZNF618, ZNF622, ZNF629, ZNF641, ZNF660, ZNF665, ZNF668, ZNF670, ZNF672, ZNF69, ZNF700, ZNF701, ZNF708, ZNF790, ZNF844, ZNF860, ZNFX1, ZPR1, ZRSR2, ZSWIM6, ZWINT, ZXDC

Column: Table6.xlsx-Line_B-id; Table4.xlsx-line_B-The_mRNA_expression_data_of_line_B
Genes (533): AAK1, ABCA1, ABCG1, ABL1, ACACB, ACAN, ACAT2, ACKR2, ACKR4, ACTA1, ACTA2, ACTB, ACTC1, ACTG1, ACTG2, ACTMAP, ACTN4, ADAMTS3, ADAMTS6, ADM, ADORA2B, AFAP1L1, AKR1B10, ALDOC, ALKBH3, ALKBH8, ANGPT1, ANKRD1, ANKRD37, ANXA2, AP1AR, APBA3, APOBEC3D, APOL6, AQP1, AQP11, AR, ARHGAP26, ARHGDIB, ARL4C, ARLN, ARSG, ASPHD2, ATF3, AXIN1, B3GALT2, BCL2L1, BEND6, BEND7, BEX2, BHLHE41, BMAL1, BMP2, BMP4, BMP6, BORCS8, BTG1, C3orf18, C5orf46, C8orf48, CABLES1, CALCRL, CALD1, CALHM5, CARD6, CASP1, CASP5, CAVIN2, CCDC146, CCDC171, CCDC8, CCDC80, CD248, CDC14B, CDR2L, CDYL, CEMIP, CENPP, CERS6, CFAP221, CFAP263, CGNL1, CHMP6, CHPF2, CHRNB1, CIMAP1C, CLDN1, CLEC2D, CLIP2, CMBL, CMKLR2, CNN1, CNST, COL1A1, COL3A1, COX20, COXFA4L2, CPA4, CPEB4, CPS1, CPSF4, CREB5, CRYL1, CSF1, CSNK2A2, CSRP2, CTH, CTHRC1, CUBN, CYB561, DCAF10, DDIT3, DDX19B, DDX60, DENND5B, DEPP1, DEPTOR, DHCR24, DIO2, DIP2C, DIPK1A, DIRAS3, DNAJB5, DNAJC1, DOCK9, DTWD2, DUS4L, DYNLL1, DYNLRB2, EAF2, EBP, EDARADD, EDN1, EFNB2, EGFR, EGR1, EGR2, EIF4E3, ELAPOR2, EML4, ENG, EPHB3, ERG, ERG28, ERICH2, ERN1, ESM1, ETV5, EVI2A, EWSR1, EXOC3, FABP3, FADS2, FAM110B, FAM120C, FAM124A, FAM220A, FANCE, FANCG, FASN, FAXDC2, FBLN5, FDPS, FEM1C, FGF14, FGF2, FGF7, FGL2, FHL1, FILIP1L, FKBP14, FLYWCH1, FMO3, FUCA1, FYN, GADD45A, GADD45G, GALNT1, GALNT2, GAMT, GAP43, GAREM1, GATAD1, GBP1, GCHFR, GDF15, GDF6, GJA1, GLIPR1, GMFB, GPER1, GPT2, GRAMD2B, GRB10, GRK3, GTF2IRD1, GTPBP2, GUCY1A2, GULP1, GYS1, GZMK, HERC3, HEYL, HLF, HMGCR, HMGCS1, HNRNPA2B1, HNRNPM, HPS5, HRK, HSBP1L1, HSF1, HSPB7, HTR2A, ID1, ID2, ID3, ID4, IDH1, IDI1, IFIT2, IFT70A, IGF1, IGFBP3, IGFBP5, IL16, IL33, INIP, INMT, INO80C, INSIG1, INTS15, IRAK3, IRF1, IRF2BP2, IRS1, ITGA4, JAK2, JUNB, KCNA1, KCNAB1, KCNMB1, KIF13B, KITLG, KIZ, KLF11, KLF15, KLF2, KRT18, LAMC2, LANCL2, LAYN, LDHA, LDLR, LEMD2, LHFPL2, LHX9, LIAS, LMO7, LOXL3, LPCAT4, LRRC17, LRRC20, LRRC32, LRRC47, LRRC8D, LRRN4CL, LUM, LUZP2, LZTS3, MAB21L1, MAFG, MAK, MAP2, MAP2K6, MBD4, ME2, MECOM, MEDAG, MEX3D, MFHAS1, MGP, MKNK2, MSC, MSMO1, MT-ATP6, MT-ATP8, MT-CO1, MT-CO2, MT-CO3, MT-CYB, MT-ND1, MT-ND3, MT-ND4, MT-ND6, MT1A, MT1E, MT1HL1, MT1M, MT1X, MT2A, MVD, MXD1, MYC, MYH10, MYL4, MYL6, MYOZ2, N4BP2, NANOS1, NCALD, NCKAP5, NFIL3, NHSL1, NINJ1, NINJ2, NKD1, NOTCH1, NOX4, NPR3, NPTN, NRK, NRP2, NRXN3, NSMAF, NXT2, OGN, OLAH, OLFML2A, OLR1, OMD, ORC6, OSBPL3, OSBPL6, OSGIN1, OXCT1, OXTR, P2RX7, P3H2, P4HA1, PACC1, PARD3, PARD6B, PBRM1, PCDH17, PCSK6, PDE4C, PDK4, PDLIM5, PEG10, PELI3, PER2, PGAM2, PGK1, PHACTR4, PIM1, PITX2, PKNOX2, PLAC9, PLAT, PLCXD3, PLD1, PLIN2, PLN, PLS3, PLXND1, PMAIP1, POLR2L, POP1, POPDC2, PPARG, PPIL6, PPM1H, PPP1R14C, PPP1R15A, PRELID3A, PRELP, PRIM1, PRKACB, PRSS35, PSIP1, PTGIS, PTGS1, PTPRO, PTX3, PUS1, PWWP2B, PYCARD, RAB33A, RAB39B, RALA, RAPGEF5, RASGRP3, RASSF2, RBBP8, REXO4, RGS20, RGS4, RGS5, RGS7, RIMS3, RIPK2, RMND1, RNF135, RNF182, RNF187, RNF19B, RPS26, RRAS2, RRS1, RTP4, RXFP1, S100A10, SALL2, SAMD12, SAMHD1, SAP30L, SCD, SCGB3A2, SCN8A, SCRG1, SEMA3A, SH3RF1, SIK3, SLC12A8, SLC15A3, SLC22A15, SLC31A2, SLC3A2, SLC40A1, SLC43A3, SLC6A9, SLC7A11, SLCO6A1, SMCO3, SNX9, SORBS2, SOX13, SPACA6, SPATA4, SPDL1, SPINK1, SPON2, SPSB1, SQLE, SRD5A3, SRGAP1, SRXN1, STARD4, STARD5, STK33, STK38L, STOX2, SULF1, SUPV3L1, SYBU, SYNE3, SYNM, SYNPO2, TAGLN, TARBP1, TBC1D2B, TBC1D31, TBL1X, TCEA3, TCEAL1, TCP10L, TENT5C, TET1, TGFB3, TGFBR3, TGM2, THAP10, THEM6, THEMIS2, TIMP1, TINAGL1, TLE1, TLN2, TLR4, TM4SF1, TMEM268, TMEM38B, TMEM71, TMT1A, TNFRSF11B, TNNT2, TOP1MT, TOX2, TP53BP2, TPM2, TRIB3, TRIM16, TRIM65, TRIM8, TSGA10, TSLP, TSPAN8, TTC39C, TUBA1A, TUBA1B, TUBB6, TXLNB, TXNIP, TYSND1, UBA2, UBE3D, UBQLN2, UGP2, USP53, VCL, WDSUB1, WFDC3, WHRN, WNT5A, XPO6, ZBTB21, ZC3H6, ZDHHC13, ZDHHC15, ZNF17, ZNF211, ZNF213, ZNF319, ZNF354A, ZNF354B, ZNF468, ZNF483, ZNF496, ZNF581, ZNF598, ZNF618, ZXDB

Column: Table6.xlsx-Line_D-id; Table4.xlsx-line_D-The_mRNA_expression_data_of_line_D
Genes (1575): AARS1, ABCG1, ABHD13, ABHD14B, ABL1, ACAP2, ACKR3, ACKR4, ACOX1, ACOX3, ACSL3, ACTA1, ACTA2, ACTB, ACTBL2, ACTC1, ACTG2, ACTN4, ACTR1A, ACTR1B, ACVR1, ACVR2A, ACYP1, ADAM10, ADAM33, ADAMTS12, ADCK2, ADPRM, AFAP1, AFF4, AFG3L2, AGAP3, AGO1, AHCTF1, AHR, AIMP1, AK1, AK3, AK4, AK5, AKAP1, AKAP5, ALDH1B1, ALDH3A2, ALG13, ALG14, ALG8, ALKBH2, ALKBH3, AMZ1, ANG, ANKRD1, ANP32B, ANP32E, ANXA2, AOPEP, AP1AR, AP1G1, AP3M1, AP5S1, APOL2, AQP11, ARFGEF1, ARFGEF2, ARGLU1, ARHGAP10, ARHGAP17, ARHGAP24, ARHGAP26, ARHGAP28, ARHGAP5, ARHGDIB, ARHGEF2, ARHGEF7, ARID5A, ARIH1, ARL4A, ARL4C, ARL5B, ARLN, ARMCX1, ARPC1A, ARPC1B, ARPC4, ARRDC2, ARRDC3, ARSB, ARSK, ART4, ASB5, ASL, ATF1, ATF3, ATF4, ATG14, ATL2, ATOSA, ATOSB, ATP11B, ATP6V0D1, ATPSCKMT, ATXN2L, AUH, AVIL, AVL9, AVPI1, AXIN1, AXL, B3GALT6, B3GLCT, B9D1, BACH1, BAG1, BAG3, BASP1, BAZ1A, BAZ1B, BBS12, BBS2, BCAR3, BCDIN3D, BCL2, BCL2L1, BCL2L11, BCL2L2, BCL6, BCL7A, BDNF, BEND6, BET1L, BHLHE40, BHLHE41, BICC1, BICD2, BIN3, BIRC3, BLCAP, BLOC1S1, BLTP1, BLVRB, BLZF1, BMAL1, BMP2, BMP4, BMP6, BNIP3, BNIP3L, BOD1, BOD1L1, BORCS7, BRAF, BRAP, BRI3, BRMS1, BRPF1, BTG1, C11orf24, C11orf96, C15orf61, C1GALT1C1L, C1orf198, C1orf21, C21orf91, C2orf68, C5orf15, C5orf34, C5orf46, C6orf62, C7, C8orf48, C9orf72, C9orf85, CABLES1, CACUL1, CALD1, CALHM2, CALHM5, CALM2, CAP1, CAPN1, CAPZA1, CARD16, CARD6, CASP1, CASTOR2, CAVIN1, CAVIN2, CBLB, CBR3, CBX4, CBX5, CBX6, CCBE1, CCDC112, CCDC122, CCDC146, CCDC171, CCDC190, CCDC191, CCDC28A, CCDC59, CCDC6, CCDC8, CCDC80, CCDC81, CCL11, CCL26, CCNB1IP1, CCNC, CCND3, CCNG2, CCNL1, CCNYL1, CD14, CD55, CD58, CD59, CD99L2, CDC14B, CDC23, CDC34, CDC42EP3, CDCA7L, CDH11, CDH2, CDK17, CDK19, CDKN1A, CDKN2AIP, CDKN2B, CDKN2D, CDYL, CEBPB, CEBPD, CEBPG, CEMIP, CENPQ, CEP120, CEP152, CEP290, CEP57, CEP68, CEP85L, CERS6, CETN2, CFAP410, CFAP57, CFL1, CH25H, CHCHD3, CHCHD4, CHD1, CHIC2, CHID1, CHMP6, CHPT1, CHST14, CHST7, CHSY3, CIPC, CLCN3, CLDN18, CLEC2B, CLK1, CLK3, CLK4, CLMN, CMBL, CMC1, CMTM8, CNN1, CNN2, CNN3, CNTLN, CNTRL, COBLL1, COL1A1, COL1A2, COL4A5, CORO1B, COTL1, COX20, COXFA4L2, CPA4, CPEB2, CPEB4, CPM, CPNE8, CPSF6, CREB5, CREBRF, CREG2, CRIM1, CRIPT, CRPPA, CRTC2, CRTC3, CRY2, CRYAB, CSAD, CSGALNACT2, CSNK2A1, CSNK2A2, CSRNP2, CSRP1, CSRP2, CSTF2T, CTBP1, CTH, CTNNB1, CTPS1, CTSH, CTTN, CUL9, CXXC1, CYP20A1, CYP2U1, CYRIA, DAPP1, DBNL, DCAF10, DCAF13, DCAF16, DCBLD2, DCP1B, DDAH1, DDIT3, DDIT4, DDX19B, DDX6, DEDD2, DEGS1, DENND2B, DENND4C, DENND5B, DEPP1, DGCR8, DHPS, DHX36, DHX40, DIP2B, DIPK1A, DIPK2A, DIRAS3, DKK1, DLGAP4, DMAC2L, DNAAF10, DNAJB1, DNAJB2, DNAJC1, DNAJC14, DNAJC16, DNAJC6, DNAL4, DOCK7, DOCK9, DOK4, DOLK, DPF3, DPT, DPYD, DRAM1, DRC10, DRC9, DTNBP1, DUSP1, DUSP10, DUSP6, DYM, DYNLT3, DYRK1A, E2F7, EBPL, ECE2, EDARADD, EDEM3, EDIL3, EDN1, EDNRA, EFCAB7, EFR3A, EGFR, EHD2, EHD3, EID1, EIF1B, EIF2B2, EIF4E, EIF4EBP2, EIF5A, EIF5A2, ELAPOR1, EMC8, EMILIN1, EML3, EML4, ENG, ENO1, ENOPH1, ENOSF1, ENPP1, ENTPD1, ENTPD7, EPM2AIP1, ERG, ERGIC2, ERICH2, ERN1, ERO1A, ESM1, ETFBKMT, ETS1, ETS2, ETV1, ETV5, EVI2A, EWSR1, EXOC1, EXOG, EXOSC5, FAABTP, FAAP20, FABP3, FABP4, FADS2, FAF1, FAM107B, FAM110B, FAM120A, FAM171B, FAM184B, FAM199X, FAM20C, FAM220A, FAM24B, FAM50B, FANCE, FANCL, FARS2, FASTKD3, FASTKD5, FAXDC2, FBN2, FBXL2, FEM1C, FGF1, FHIP2A, FICD, FILIP1, FILIP1L, FIP1L1, FKBP14, FKBP1A, FKBP2, FKBP4, FKTN, FLOT2, FMNL2, FNBP4, FNDC1, FOS, FOXC1, FOXJ2, FOXO3, FOXO3B, FRMD8, FSD1L, FUBP1, FUS, FXYD6, FYN, FZD4, GAB2, GADD45A, GALK2, GALM, GAP43, GAREM1, GART, GAS2L3, GAS6, GATA4, GATC, GBP1, GCFC2, GCH1, GCHFR, GDF15, GDNF, GEM, GET1, GGCX, GHDC, GIGYF1, GIMAP2, GLIPR1, GLIPR2, GLTP, GMFB, GMPPB, GNA13, GNAT2, GNG11, GNG2, GNL3L, GNPNAT1, GOLGA1, GOLGA3, GOLGA8B, GOSR2, GPAA1, GPATCH4, GPCPD1, GPD2, GPHN, GPLD1, GPR137B, GPR22, GPRC5B, GPRC5C, GRAMD2B, GRB10, GSPT2, GSTM4, GTF2IRD1, GTF3C6, GZF1, H1-2, H1-3, H2BC21, H2BC5, H3-5, H4C5, H6PD, HAPLN1, HAS2, HAUS3, HBP1, HDAC8, HEBP1, HECTD1, HELLS, HES1, HEXB, HEY1, HEY2, HEYL, HIF1AN, HIGD1A, HILPDA, HIP1, HLX, HMGA2, HMGB2, HMGXB4, HNRNPA0, HNRNPA2B1, HNRNPAB, HNRNPLL, HNRNPM, HNRNPR, HOMEZ, HOXB3, HPS5, HSBP1L1, HSD11B1, HSF1, HSP90AA1, HSPA4L, HSPA6, HSPA8, HSPB2, HSPB7, HSPBAP1, HSPH1, ID1, IDH1, IFI16, IFI35, IFIH1, IFIT2, IFIT3, IFRD1, IFT80, IFT81, IGFBPL1, IL15, IL7, ING1, ING2, ING3, INIP, INKA2, INMT, INSIG1, INTS15, INTS8, IPO11, IRAG1, IRF2BP2, IRGQ, IRS1, IRS2, ITFG2, ITGB1, ITPA, ITPKB, ITPRIP, ITSN2, JAG1, JAK2, JAK3, JUN, KAT2B, KATNA1, KBTBD3, KCMF1, KCNAB1, KCND3, KCNE4, KCNS3, KCTD10, KCTD20, KCTD3, KDELR3, KDM4A, KDM7A, KDSR, KHDRBS3, KIAA0040, KIAA1191, KICS2, KIT, KITLG, KLF10, KLF11, KLF12, KLF15, KLF16, KLF4, KLF6, KLHDC10, KLHDC3, KLHL12, KLHL18, KLHL30, KMT2A, KPNA6, KRABD1, KRT18, KSR1, KYAT1, L3MBTL2, L3MBTL3, LAMTOR1, LANCL2, LASP1, LATS1, LAYN, LCMT2, LDB2, LDHA, LETM1, LGALS3, LHFPL2, LIAS, LIG4, LIMA1, LIN37, LIN7A, LIPT1, LMNA, LMO4, LMOD1, LOC105379554, LOC107984142, LONRF1, LRATD2, LRIG3, LRMDA, LRP11, LRRC17, LRRC20, LRRC32, LRRC37B, LRRC58, LRRC8D, LRRFIP2, LRRK2, LRTOMT, LSM14B, LTAP1, LTBP3, LURAP1L, LUZP1, LUZP2, LXN, LYRM2, LYRM7, M6PR, MAGEH1, MAGOHB, MAGT1, MAK, MAK16, MALT1, MAML2, MAP2, MAP2K3, MAP2K5, MAP2K6, MAP3K13, MAP3K5, MAP4K4, MAPK12, MARCKS, MARVELD1, MAST2, MASTL, MBLAC2, MBP, MCL1, MCM6, MCMBP, MDN1, ME2, MECP2, MED17, MED30, MED31, MEGF6, METTL1, METTL25B, METTL2B, MEX3C, MFAP2, MFHAS1, MGAT1, MICA, MICU3, MIIP, MIMS1, MITF, MKNK2, MKRN1, MLH3, MLLT11, MNT, MOB2, MORF4L2, MPHOSPH6, MPRIP, MRFAP1L1, MRPL12, MRPL28, MRPL34, MRPL44, MRPL58, MRPS2, MRPS30, MRPS7, MRTFB, MRTO4, MSANTD3, MSL1, MSRB1, MSRB3, MT-ATP6, MT-ATP8, MT-CO1, MT-CO2, MT-CO3, MT-CYB, MT-ND1, MT-ND2, MT-ND3, MT-ND4, MT-ND6, MT1A, MT1B, MT1E, MT1F, MT1X, MT2A, MTA1, MTCH2, MTERF1, MTHFD2, MTMR3, MTSS1, MTUS1, MXD4, MXI1, MXRA5, MYC, MYG1, MYH10, MYL12B, MYL4, MYL6, MYL9, MYLIP, MYLK, MYOZ2, N4BP2L1, NAA16, NABP1, NAMPT, NAT1, NCK2, NCKAP5, NCOA1, NCOA2, NCOA7, NEK3, NELFA, NEXN, NF2, NFE2L2, NFIL3, NFKBIA, NFKBIB, NFKBIE, NFKBIZ, NFS1, NFU1, NFYC, NGF, NHLRC2, NIPSNAP3A, NISCH, NKD1, NME6, NMI, NOA1, NOB1, NOL3, NOX4, NPC1, NPM3, NPTN, NR1D1, NR1D2, NR1H2, NR2C2AP, NR3C1, NR3C2, NR4A1, NRAS, NREP, NRG4, NRK, NRXN3, NSD3, NSMAF, NSMCE2, NT5C3A, NT5DC3, NTF3, NTHL1, NTM, NUDT16, NUDT19, NUDT22, NUP153, NUPR1, NUTF2, OGA, OLAH, OLFML3, OMD, OPA3, OPCML, ORAI2, ORMDL2, OSBPL6, OSER1, OSGEP, OSGIN1, OSGIN2, OTUD1, OTUD4, OXCT1, P2RX7, P3H2, P3H3, P3H4, P4HA1, PAFAH1B2, PAIP1, PANK3, PAPPA, PARD3, PARD3B, PARP1, PARP6, PATL1, PAXBP1, PBLD, PBRM1, PBX3, PCBD2, PCCA, PCDH10, PCGF1, PCNX1, PDCD6, PDCL, PDCL3, PDE4B, PDE7A, PDGFA, PDGFC, PDGFRA, PDHB, PDIA6, PDK4, PDLIM5, PDLIM7, PDS5A, PEDS1, PEG10, PENK, PER1, PEX11B, PGAM1, PGAM2, PGAP2, PGAP4, PGK1, PGM3, PGPEP1, PHACTR2, PHF13, PHF21A, PHF3, PHIP, PHKB, PHLDA1, PHLDB1, PHLPP1, PHPT1, PHYH, PIGM, PIK3IP1, PIM1, PIM3, PINX1, PIP4P2, PITPNC1, PKDCC, PKIB, PKM, PLA2R1, PLAAT4, PLAC9, PLAT, PLCB4, PLCL1, PLD1, PLEC, PLEKHA3, PLEKHA5, PLEKHF1, PLEKHF2, PLEKHO1, PLIN2, PLK3, PLN, PLPPR4, PLS3, PLXNA4, PMM1, PMM2, PNPLA2, PNPO, PNRC1, POFUT4, POLB, POLR3B, POP1, POP4, POP5, POPDC2, PPFIBP2, PPIL1, PPM1D, PPM1K, PPP1CA, PPP1R12B, PPP1R15A, PPP2R1B, PPP2R5E, PRCP, PRDM2, PRELP, PRKACB, PRKCE, PRKCI, PRRT2, PRSS35, PSAT1, PSIP1, PTCD3, PTGES, PTGIR, PTGIS, PTHLH, PTK7, PTP4A1, PTPN11, PTPN13, PTPRS, PTX3, PUS7L, PXMP4, PXYLP1, PYCARD, QSER1, R3HDM4, RAB11FIP1, RAB14, RAB22A, RAB32, RAB33A, RAB36, RAB3B, RAB9B, RABGGTB, RAD54B, RAD9B, RAI2, RALA, RAMAC, RANBP6, RANBP9, RAP2C, RAPGEF5, RARG, RARRES2, RASA2, RASSF2, RASSF5, RASSF8, RB1, RB1CC1, RBAK, RBBP4, RBBP6, RBM12, RBM33, RBM43, RBM44, RBM4B, RCAN1, RCAN2, RCOR3, RDH10, REEP3, REPS1, RERE, RETREG1, REV1, REV3L, REXO4, RFLNB, RFX5, RFX7, RGMB, RGS16, RGS5, RGS7BP, RHOG, RIMOC1, RIN2, RIPK2, RIPOR1, RMC1, RMDN1, RMND1, RMP24, RND3, RNF113A, RNF114, RNF121, RNF130, RNF135, RNF139, RNF150, RNF182, RNF187, RNF214, RNF38, RNF44, RNF8, RNFT1, ROCK2, RP9, RPAIN, RPF2, RPL39L, RPL7L1, RPN2, RPS2, RRAGC, RRAS2, RREB1, RRM2B, RRP7A, RSPH3, RSRC2, RTL10, RTL8B, RTL8C, RTP4, RUNX1T1, RUNX2, RUSC1, RUVBL1, RYBP, S100A10, S1PR2, SAC3D1, SAFB2, SAMD4A, SAMD8, SAMD9, SAMD9L, SAP130, SAR1A, SASH1, SAT1, SAV1, SBNO1, SCARF2, SCN8A, SCUBE3, SDHC, SEC22B, SEC24B, SECISBP2, SELENBP1, SELENOP, SELENOT, SEMA5A, SENP5, SENP6, SERINC5, SERPINA3, SERPINE1, SERPINF1, SERTAD2, SERTAD4, SESN1, SESTD1, SETD2, SETD5, SETDB2, SF3A1, SF3A2, SGCD, SGF29, SGPL1, SGSM2, SH3RF1, SHOX2, SIAE, SIAH2, SIK2, SIRAL1, SIRT1, SKA2, SKIC8, SKIL, SLAIN2, SLBP, SLC12A2, SLC12A8, SLC16A2, SLC17A5, SLC19A2, SLC20A1, SLC22A15, SLC25A20, SLC25A28, SLC25A29, SLC25A33, SLC25A38, SLC25A4, SLC25A40, SLC25A43, SLC26A11, SLC2A1, SLC2A4, SLC2A4RG, SLC30A1, SLC30A4, SLC35A4, SLC35B4, SLC35D1, SLC35E2B, SLC35E3, SLC35F5, SLC38A9, SLC39A9, SLC3A2, SLC40A1, SLC41A2, SLC43A3, SLC6A6, SLC7A7, SLC9A9, SLCO6A1, SLFN11, SLFN12, SLFN5, SLK, SLN, SMARCA2, SMARCC1, SMC6, SMCHD1, SMG1, SMG7, SMG8, SMIM12, SMIM29, SMNDC1, SMOX, SMU1, SMUG1, SMYD3, SNAP23, SNAPC1, SNAPC2, SNRNP25, SNX5, SNX9, SOCS4, SOD2, SORBS2, SORT1, SP1, SPACA6, SPARCL1, SPATA18, SPATA4, SPATA7, SPCS3, SPG21, SPINK1, SPON2, SPRED1, SPRED2, SPRY2, SPRYD4, SPSB3, SPTSSA, SQLE, SQOR, SRA1, SRBD1, SRGAP2, SRGAP2C, SRP9, SRPX2, SRRM2, SRSF4, SRSF5, SRSF6, SRXN1, SS18, SSR1, ST3GAL3, ST6GAL2, STAG2, STARD5, STC1, STC2, STK17B, STK24, STK38L, STMP1, STRN, STX2, STXBP1, SULF1, SULT1E1, SUPT5H, SUPV3L1, SUZ12, SYF2, SYNDIG1, SYNE2, SYNJ2BP, SYNPO2, SYTL5, TAB2, TAF1D, TAGLN, TARDBP, TARS3, TASP1, TBC1D12, TBC1D15, TBC1D22B, TBC1D24, TBC1D31, TBL1X, TBL1XR1, TBX19, TBX3, TCEA3, TCEAL1, TCF12, TCP10L, TCTA, TDP2, TEAD2, TEFM, TEKT4, TENT4B, TERF2, TFCP2, TGFB2, TGFB3, TGFBR1, TGFBR3, TGIF1, THAP11, THAP2, THAP3, THAP4, THBS1, THEMIS2, THRA, THRAP3, TIMM10B, TIMM44, TIMM8B, TIMM9, TIMP1, TIMP3, TINAGL1, TJP2, TLE1, TLE3, TLK2, TLN1, TM2D1, TMEM131, TMEM138, TMEM14A, TMEM14B, TMEM168, TMEM177, TMEM208, TMEM263, TMEM33, TMEM38B, TMEM45A, TMEM51, TMEM71, TMEM98, TMT1A, TMTC1, TMTC3, TMX1, TNFRSF10D, TNFRSF11B, TNFRSF12A, TNIK, TNKS, TNKS2, TNNT2, TNPO1, TNS1, TOGARAM1, TOP1MT, TOPBP1, TOR1AIP2, TP53BP2, TPI1, TPK1, TPM1, TPRA1, TRANK1, TRAPPC1, TRAPPC11, TRAPPC2, TRAPPC8, TRIB1, TRIB3, TRIM11, TRIM24, TRIM33, TRIM4, TRIM59, TRIM8, TRIP10, TRNT1, TRPA1, TSC22D1, TSC22D3, TSLIG3A, TSLP, TSN, TSNAX, TSPAN31, TSPAN5, TSPYL1, TTBK2, TTPAL, TUBA1A, TUBA1B, TUBB2A, TUBB6, TUBE1, TUSC2, TWIST2, TXLNA, TXLNB, TXLNG, TXNDC16, TXNDC9, UBA2, UBALD2, UBC, UBE2D4, UBE2H, UBE2N, UBE3B, UBE4B, UBL3, UBQLN1, UBQLN2, UBR3, UBR5, UGGT1, UGP2, UHRF2, UIMC1, UNC119, UNC45A, UNK, UPF2, UQCC6, USB1, USP1, USP12, USP32, USP36, USP39, USP53, UST, UTP18, UVRAG, UVSSA, VAPB, VAT1, VCAM1, VCL, VMA21, VMP1, VOPP1, VPS37D, VPS39, VPS45, VWA8, WAC, WBP2, WDCP, WDFY3, WDR4, WDR55, WDR5B, WDR73, WDR74, WFS1, WIPF1, WIPI1, WRNIP1, XPO1, XPO7, XRCC4, YARS1, YEATS2, YJU2B, YOD1, YPEL2, YPEL4, YWHAB, YY1AP1, ZBED6, ZBTB10, ZBTB11, ZBTB2, ZBTB20, ZBTB21, ZBTB4, ZBTB47, ZC3H4, ZC3H6, ZC3HAV1L, ZCCHC14, ZCCHC7, ZDHHC12, ZDHHC2, ZDHHC21, ZEB2, ZFAND3, ZFAND5, ZFP3, ZFP36, ZFP36L1, ZFP36L2, ZFPM2, ZHX2, ZMYM3, ZMYM5, ZNF124, ZNF14, ZNF169, ZNF217, ZNF223, ZNF235, ZNF268, ZNF274, ZNF275, ZNF277, ZNF282, ZNF287, ZNF302, ZNF318, ZNF331, ZNF35, ZNF385D, ZNF396, ZNF415, ZNF433, ZNF442, ZNF496, ZNF507, ZNF512, ZNF521, ZNF544, ZNF546, ZNF547, ZNF557, ZNF559, ZNF562, ZNF57, ZNF581, ZNF587, ZNF587B, ZNF594, ZNF610, ZNF655, ZNF69, ZNF708, ZNF746, ZNF765, ZNF772, ZNF780B, ZNF790, ZNF829, ZNG1A, ZNG1B, ZNRF1, ZPR1, ZRANB2, ZRSR2, ZSCAN16, ZSWIM6
